Paper: PMC10164874
Source: Rummagene, which extracts columns of genes from supplementary tables. Genes are given as human symbols even where the study used another organism, and not in the table's order.

Column: SCI2023-4500561.nxml--Characteristics
Caption: (1.020–1.920)) may be prognostic risk factors for OV patients (Figures 11(c) and 11(d) and **Table 3**  Univariate and multivariate Cox regression analyses of stem cell-associated signaturesHR (95% CI)C19orf38CBX2CSMD1INSRRPRLRSLC38A4
Genes (6): INSRR PRLR CBX2 SLC38A4 C19orf38 CSMD1
